Source: Rummagene, which extracts columns of genes from supplementary tables. Genes are given as human symbols even where the study used another organism, and not in the table's order.

Genes (17): USF1 HIF1A SPI1 CEBPA NFKB1 NFYA EGR1 SP3 STAT3 STAT1 IRF8 IRF1 ETS1 POU2F1 CEBPB YY1 RELA
Column: metabolites-11-00838.nxml--Unnamed_0
Caption: overrepresentation of targeted transcripts with a differential expression between the HFoleic and Ref groups (**Table 2**)  Significant overrepresentation in VAT of validated targets of transcription factors (TF), TF complexes or families in HFoleic vs. Reference group comparisonTranscription factorsSP3SPI1CEBPBIRF1IRF8HIF1ASTAT1YY1USF1CEBPAEGR1RELAETS1POU2F1STAT3NFYATranscription factor complexesNF-kappaBPPARgamma:RXR-alphaRelA-p65:p50USF2:usf1Transcription factor families

Paper: PMC8706165
